Gene lists read by software from the paper's tables and supplementary files (Rummagene). Names were converted to human gene symbols, whatever the organism studied; row order is not kept.

Genes (6): CD40 CD6 CDCP1 S100A12 CXCL10 CXCL6
Column: fnut-11-1430606.nxml-Table_4-Exposure

Paper: PMC11349556
